Paper: PMC10322691 (part 3 of 3)
Gene lists read by software from the paper's tables and supplementary files (Rummagene). Names were converted to human gene symbols, whatever the organism studied; row order is not kept.

Column: jciinsight-8-167744-s107.xlsx-Table_S20_RNAF_ATAC_Overlap-Nearest_Ensembl_Gene; jciinsight-8-167744-s107.xlsx-Table_S20_RNAF_ATAC_Overlap-gene_name
Caption: Supplemental tables 1-26
Genes (34): ADAMTSL1, ALX4, APBA2, CACNA1D, CHRM3, CLMN, CLSTN2, CNTN4, COMP, CRISPLD1, EMID1, EPS8L2, GREM2, GRID1, GRIP1, IGFBP2, KALRN, KCNQ5, LUZP2, MMP13, NEDD4L, NSUN7, OTUD7A, PELI2, PIEZO2, PLA2G4C, PRXL2A, PTPRD, SLC2A5, SNAP25, TLR4, TMEM108, VANGL2, ZFHX3

Column: jciinsight-8-167744-s107.xlsx-Table_S22_DNAm_Blood_Gene_List-Gene_Name
Caption: Supplemental tables 1-26
Genes (158): ABTB3, ADD2, AEBP1, AFF1, AGMAT, AJAP1, AMN, AMOTL1, ANKS6, APBB1, ARHGAP21, ARHGAP26, ARMC9, ARNT2, ATP10A, BCAS4, BCL7A, BID, CACHD1, CACNA1C, CAPS2, CD248, CD5, CDK18, CDK20, CDON, CELF2, CEP41, CEP72, CERS6, CLNK, COL6A2, CRK, CRMP1, DAGLA, DCHS1, DDR1, DHRS3, DNAH17, DOCK9, DRC11, EEIG1, ENG, EPHX2, ESR2, ETS1, EVC, EVC2, FAAH, FBLN7, FFAR2, FHIT, FXYD2, GP5, GPC2, GRIK5, HDAC4, HDAC9, HOXB2, HOXB3, HOXB4, HSPBP1, ITGA6, KANK1, KCNH2, KCNJ12, KIAA1549, KLHDC7B, KREMEN1, KY, LBH, LEF1, LMO2, LMO7, LRP5, LRRC2, MAP3K7CL, MEST, MLXIP, MOCS1, MPP2, MTA3, MYO1F, NACC2, NBPF1, NDRG2, NEDD4L, NEIL1, NEK11, NOVA1, NTSR1, OBSCN, OSMR, OTX1, PANX2, PARD3, PDK2, PITPNM2, PLCL1, PLEKHG2, PLEKHG4, PLEKHG5, PLEKHH2, PPFIBP1, PPFIBP2, PRKAR1B, PRKCA, PRR5L, PRTFDC1, PSMA8, PSMB5, PYCR1, RASL10B, RBM20, RNF144A, RNF157, RTKN, RUNX2, S100A9, SAMD13, SARDH, SDK1, SDK2, SECTM1, SEMA6C, SH3BP4, SLC16A10, SLC25A23, SLC35G1, SLC41A1, SLC7A6, SPEG, SPMIP4, SRGAP3, SSBP3, STAP2, STARD9, STMN1, TCF7, TFEB, TLE2, TMEM220, TMEM86A, TOP1MT, TOX2, TPCN1, TRIB2, TRIM2, TXK, USP44, VANGL2, VIPR1, VNN2, WLS, XYLB, ZFHX4, ZNF518B, ZNRF1

Column: jciinsight-8-167744-s107.xlsx-Table_S23_DNAm_x_RNAB-geneInRNA
Caption: Supplemental tables 1-26
Genes (343): ABLIM1, ABTB3, ACP3, ADD2, AFF1, AGMAT, AJAP1, AKAP1, ALDH5A1, AMIGO2, AMN, ANKHD1, ANKRD22, ANKRD55, APBA2, APBB1, ARHGAP21, ARHGAP26, ARHGEF4, ARMC9, ASAP3, ASIC1, ATP10A, B3GNT5, BACH2, BCAS4, BCL9, BCL9L, BID, C16orf89, C1QTNF6, C1QTNF7, C3orf52, CACHD1, CACNA1C, CACNA1E, CAMK4, CAMKK2, CAND2, CAPS2, CARNS1, CCDC106, CCNI2, CCR7, CCT3, CD248, CD274, CD5, CD70, CDH2, CDK18, CDK2, CDK20, CDON, CELF2, CENPV, CEP41, CEP72, CERS6, CHI3L2, CHN1, CHN2, CHST14, CLNK, CMTM1, CMTM2, CMTM8, CNN3, CNR1, COL6A2, COL6A3, CPQ, CRK, CRMP1, CRTC3, CSNK1E, CTBP2, CXCR2, CYB5R2, CYP2J2, CYP4F2, CYRIA, CYRIB, DAAM2, DAB1, DAGLA, DCHS1, DDR1, DENND2D, DENND3, DHCR7, DHRS3, DMXL2, DNAH17, DOCK9, DRC11, DSCAML1, DSE, DTNB, DUSP2, ECRG4, EFHD1, EFR3B, ELOVL5, ENG, EPB41L2, EPHX2, ETS1, EVC, EVC2, FAAH, FAM171A1, FBLN7, FCGR2A, FFAR2, FGFR1, FHAD1, FHIT, FNDC3B, FNIP1, FPR2, FRMD4B, FRY, FXYD2, FZD3, GAL3ST4, GDF10, GGT7, GNAI1, GP5, GPATCH4, GPRC5B, GREM2, GRID2IP, GRIK5, GYG1, HACL2, HAPLN3, HAVCR1, HDAC9, HHEX, HLF, HOXB2, HOXB3, HOXB4, HSPBP1, ID3, IFNGR2, IFT140, IL1B, IL21R, ITGA6, KANK1, KBTBD2, KCNJ2, KHDRBS2, KIAA1549, KIF1B, KLHDC7B, KREMEN1, KY, LBH, LCK, LEF1, LITAF, LMO2, LMO7, LRRC2, LRRC8D, LRRK2, LTA4H, LURAP1, LYN, LZTS1, MAL, MANBA, MCOLN3, MEF2C, MEST, METAP1D, MMP11, MOCS1, MPP2, MTA3, MYO5C, MYT1L, NACC2, NDEL1, NDRG2, NEIL1, NEK6, NMNAT3, NOVA1, OBSCN, OSMR, OTUD7A, OTX1, PAICS, PAK1, PAK2, PANX2, PARD3, PC, PCYT1A, PDIA5, PDK2, PDLIM7, PHLDA1, PHLDB2, PICALM, PIK3C2B, PITPNM2, PKIA, PLAC8, PLAG1, PLCG2, PLCXD2, PLEK, PLEKHG2, PLEKHG4, PLEKHG5, PLIN5, PLXNB1, POLR1E, POMGNT1, PPFIBP1, PPFIBP2, PPP1R13L, PPP3CA, PPT2, PRDM1, PRDM8, PRKAR1B, PRPH2, PRR5L, PSMB5, PTGS2, PTK7, PTPN13, PTPRE, PYCR1, PYGL, QPCT, RAB27A, RAI1, RAP1GAP2, RASL10B, RASSF3, RCAN3, RNF144A, RNF157, RNF24, RPAP1, RPGRIP1, RPL23A, RTKN, RUNX2, SAMD13, SARDH, SATB1, SBNO2, SCN8A, SDK1, SECTM1, SEMA5A, SEMA6C, SH3BP5, SH3PXD2B, SLAMF1, SLC16A10, SLC22A15, SLC22A23, SLC25A23, SLC35G1, SLC38A11, SLC41A1, SLC4A4, SLC5A6, SLC8A1, SLC9A5, SLCO3A1, SNPH, SNX10, SORBS3, SORT1, SOX12, SPEG, SPI1, SPMIP4, SPOCK2, SRGAP3, SSBP3, STAP2, STK32B, STMN1, SYK, SYNJ2, TAOK1, TBC1D1, TBC1D5, TBXAS1, TET2, TFEB, TGFB1I1, TLE2, TM6SF1, TMEM86A, TOP1MT, TOX2, TPCN1, TRAF3IP2, TRAFD1, TRIB2, TRIM2, TRMT61A, TSHZ2, TSPAN4, TXK, TXNRD1, USP10, USP44, VANGL2, VEGFB, VIPR1, VNN2, WDFY3, WIPF1, XYLB, ZBTB34, ZBTB4, ZHX3, ZNF343, ZNF391, ZNF462, ZNF491, ZNF512B, ZNF516, ZNF518B, ZNF629, ZNF662, ZNF667, ZNF704, ZNRF1

Column: jciinsight-8-167744-s107.xlsx-Table_S26_Wnt_Genes-Unnamed_0
Caption: Supplemental tables 1-26
Genes (150): APC, APC2, AXIN1, AXIN2, BTRC, CACYBP, CAMK2A, CAMK2B, CAMK2D, CAMK2G, CCND1, CCND2, CCND3, CER1, CHD8, CHP1, CHP2, CREBBP, CSNK1A1, CSNK1A1L, CSNK1E, CSNK2A1, CSNK2A2, CSNK2B, CTBP1, CTBP2, CTNNB1, CTNNBIP1, CUL1, CXXC4, DAAM1, DAAM2, DKK1, DKK2, DKK4, DVL1, DVL2, DVL3, EP300, FBXW11, FOSL1, FRAT1, FRAT2, FZD1, FZD10, FZD2, FZD3, FZD4, FZD5, FZD6, FZD7, FZD8, FZD9, GSK3B, JUN, LEF1, LRP5, LRP6, MAP3K7, MAPK10, MAPK8, MAPK9, MMP7, MYC, NFAT5, NFATC1, NFATC2, NFATC3, NFATC4, NKD1, NKD2, NLK, PLCB1, PLCB2, PLCB3, PLCB4, PORCN, PPARD, PPP2CA, PPP2CB, PPP2R1A, PPP2R1B, PPP2R5A, PPP2R5B, PPP2R5C, PPP2R5D, PPP2R5E, PPP3CA, PPP3CB, PPP3CC, PPP3R1, PPP3R2, PRICKLE1, PRICKLE2, PRKACA, PRKACB, PRKACG, PRKCA, PRKCB, PRKCG, PRKX, PSEN1, RAC1, RAC2, RAC3, RBX1, RHOA, ROCK1, ROCK2, RUVBL1, SENP2, SFRP1, SFRP2, SFRP4, SFRP5, SIAH1, SKP1, SMAD2, SMAD3, SMAD4, SOX17, TBL1X, TBL1XR1, TBL1Y, TCF7, TCF7L1, TCF7L2, TP53, VANGL1, VANGL2, WIF1, WNT1, WNT10A, WNT10B, WNT11, WNT16, WNT2, WNT2B, WNT3, WNT3A, WNT4, WNT5A, WNT5B, WNT6, WNT7A, WNT7B, WNT8A, WNT8B, WNT9A, WNT9B
